Source: Rummagene, which extracts columns of genes from supplementary tables. Genes are given as human symbols even where the study used another organism, and not in the table's order.

Genes (7): MAF, PAK4, DOCK4, PRLR, PRDX4, CYP27A1, IBSP
Column: PATH-249-6.nxml--Protein
Caption: are associated with risk reduction for death and pathological fractures upon treatment with bisphosphonates **1**  Bone metastasis markers in breast cancerBALPNTXP1NPCTX1‐CTPIL‐1bCAPG/GIPC1PRLRBSPPRDX4PAK4MAFDOCK4

Paper: PMC6771808
